Source: Rummagene, which extracts columns of genes from supplementary tables. Genes are given as human symbols even where the study used another organism, and not in the table's order.

Genes (13): MYL9, NR4A2, DUSP6, BHLHE40, DNAJB13, IL1A, PTGS2, EDN1, TGFB2, SAMSN1, CXCL8, VEGFA, PRDM1
Column: 12917_2021_Article_2912.nxml--Gene_name
Caption: to the expression of β-actin. The primers used for Q-PCR are given in Table **4**  Primers used for qRT-PCRVEGFARTGFB2PRDM1SAMSN1BHLHE40NR4A2DUSP6EDN1MYL9PTGS2CXCL8IL1Aβ-actin

Genes (12): SAMSN1, NR4A2, EDN1, CXCL8, PRDM1, PTGS2, IL1A, BHLHE40, VEGFA, DUSP6, MYL9, TGFB2
Column: 12917_2021_Article_2912.nxml--Gene; 12917_2021_2912_MOESM1_ESM.docx-2-Gene
Caption: to the expression of β-actin. The primers used for Q-PCR are given in Table **4**  Primers used for qRT-PCRVEGFARTGFB2PRDM1SAMSN1BHLHE40NR4A2DUSP6EDN1MYL9PTGS2CXCL8IL1Aβ-actin

Genes (14): IL1A, BHLHE40, ICAM1, NR4A2, SAMSN1, PRDM1, PTGS2, DUSP6, MYL9, CXCL8, DNAJB13, EDN1, VEGFA, TGFB2
Column: 12917_2021_2912_MOESM1_ESM.docx-5-gene_name
Caption: Additional file 1. The 16 genes enriched at GO and KEGG related to immunosuppression, oxidative stress, and endocrine disorder in lymphocytes under heat stress

Paper: PMC8186226
